Source: Rummagene, which extracts columns of genes from supplementary tables. Genes are given as human symbols even where the study used another organism, and not in the table's order.

Genes (1838): AAAS AARS1 AARS2 AASS AATF ABCB10 ABCB7 ABCD3 ABCE1 ABCF1 ABCF2 ABHD10 ABHD14B ACAA1 ACAA2 ACAD9 ACADM ACADS ACADSB ACADVL ACAP2 ACAT1 ACAT2 ACIN1 ACLY ACO2 ACOT1 ACOT7 ACSL4 ACTA1 ACTA2 ACTB ACTBL2 ACTN1 ACTN3 ACTN4 ACTR1A ACTR2 ACTR3 ADAR ADK ADNP ADRM1 AFDN AFG3L2 AGK AGPAT1 AGPS AHCTF1 AHCY AHNAK AHSA1 AIFM1 AIMP1 AIP AK1 AK2 AK3 AK4 AK6 AKAP12 AKAP8L AKR1A1 AKR1B1 ALB ALDH18A1 ALDH1B1 ALDH1L2 ALDH2 ALDH3A2 ALDH5A1 ALDH7A1 ALDH9A1 ALDOA ALDOC ALKBH5 ALYREF ANP32A ANP32B ANP32E ANXA11 ANXA2 ANXA4 ANXA5 ANXA6 ANXA7 AP1G1 APEX1 API5 APMAP APOBEC3C APOO APRT ARCN1 ARF3 ARF4 ARFIP1 ARHGDIA ARHGEF6 ARID3B ARL6IP1 ARL6IP5 ARMCX3 ARPC1A ARPC4-TTLL3 ARPC5 ARPC5L ASNS ATAD3A ATAD3B ATAD3C ATF3 ATIC ATP1A1 ATP1A3 ATP1B3 ATP2A2 ATP2B1 ATP4A ATP5F1A ATP5F1B ATP5F1C ATP5F1D ATP5F1E ATP5IF1 ATP5ME ATP5MF ATP5MG ATP5PB ATP5PD ATP5PF ATP5PO ATP6V0A1 ATP6V1A ATP6V1B2 ATRX ATXN10 ATXN2 ATXN2L BAG2 BAG6 BANF1 BASP1 BAZ1A BAZ1B BCAP31 BCAS2 BCAT2 BCCIP BCLAF1 BCS1L BICDL1 BLMH BLOC1S1 BOLA2 BPIFA3 BPNT1 BRD2 BRD3 BRD4 BRI3BP BRIX1 BSG BTF3 BUB3 BYSL BZW1 BZW2 C11orf98 C17orf75 C1QBP C1orf174 C1orf35 C3 C5 C8orf33 CA2 CACNA1S CACTIN CACYBP CAD CADM1 CALM3 CALR CALU CAMK2G CAND1 CANX CAP1 CAPRIN1 CAPZA1 CAPZA2 CAPZB CARS1 CASC3 CAVIN3 CBR1 CBR3 CBS CBX1 CBX3 CBX5 CCAR2 CCDC124 CCDC47 CCDC51 CCDC86 CCNT1 CCT2 CCT3 CCT4 CCT5 CCT6A CCT7 CCT8 CD2BP2 CD81 CDC37 CDC42 CDC50B CDC5L CDC73 CDCA5 CDCA8 CDH2 CDIPT CDK1 CDK2 CDK2AP1 CDKN2A CEBPZ CENPC CENPK CENPV CEP104 CEP70 CETN2 CFAP157 CFAP20 CFL1 CHAF1B CHCHD3 CHCHD6 CHD4 CHDH CHMP5 CHTOP CHUK CIRBP CIRSR CISD1 CKAP4 CKAP5 CKB CKMT1B CLIC1 CLINT1 CLK3 CLNS1A CLTC CMAS CMBL CMC4 CMPK1 CNBP CNPY2 COA6 COBLL1 COLGALT1 COMT COPA COPB1 COPB2 COPG1 COPG2 COPS2 COPS3 COPS4 COPS5 COPS7B COPZ1 CORO1C COTL1 COX17 COX4I1 COX5A COX5B COX6B1 COX6C COX7A2 COX7C COXFA4 CPNE1 CPNE3 CPOX CPS1 CPSF2 CPSF6 CPSF7 CPT2 CPVL CRABP2 CREB5 CRK CRYZL1 CS CSE1L CSNK1A1 CSNK2A1 CSNK2A2 CSNK2B CSTF2 CSTF3 CTCF CTH CTNNA1 CTNNB1 CTNNBL1 CTNND1 CTPS1 CTSD CTTN CUTA CWF19L1 CYB5A CYB5B CYB5R3 CYC1 CYCS CYP51A1 DAP3 DARS1 DARS2 DAZAP1 DCTN1 DCTN2 DCTPP1 DDAH1 DDB1 DDOST DDRGK1 DDT DDX1 DDX17 DDX18 DDX21 DDX23 DDX24 DDX27 DDX39A DDX3X DDX42 DDX46 DDX47 DDX5 DDX50 DDX52 DDX54 DDX6 DEK DES DFFA DGKK DHCR7 DHFR DHTKD1 DHX15 DHX30 DHX36 DHX9 DIMT1 DIS3 DKC1 DLAT DLD DLK1 DLST DNAH9 DNAJA1 DNAJA2 DNAJA3 DNAJC17 DNAJC8 DNAJC9 DNM1L DNM2 DNTTIP2 DOLPP1 DPM1 DPY30 DPYSL5 DR1 DRAP1 DRG1 DSG2 DSTN DTD1 DUT DYNC1H1 DYNC1I2 DYNC1LI1 DYNLL1 EBNA1BP2 ECH1 ECHS1 ECI1 ECI2 ECPAS EDC3 EDC4 EEF1A1 EEF1A2 EEF1B2 EEF1D EEF1G EEF2 EFTUD2 EHBP1 EIF1AX EIF1AY EIF2A EIF2AK2 EIF2B3 EIF2S1 EIF2S2 EIF2S3 EIF3B EIF3C EIF3D EIF3E EIF3F EIF3G EIF3H EIF3I EIF3K EIF3L EIF4A1 EIF4A2 EIF4A3 EIF4B EIF4E EIF4EBP1 EIF4H EIF5A EIF5B EIF6 ELAC2 ELAVL1 EMC1 EMC2 EMD EMG1 ENAH ENO1 ENO2 ENO3 ENSA ENY2 EPB41L2 EPRS1 EPS15L1 ERH ERLIN1 ERLIN2 ERO1A ERP29 ERP44 ESD ESF1 ESYT1 ESYT2 ETF1 ETFA ETFB ETFDH ETV2 EVX1 EXD2 EXOG EXOSC1 EXOSC2 EXOSC4 EXOSC5 EXOSC6 EXOSC7 EXOSC8 EZR F8A3 FADD FAF2 FAM50A FANCI FARSA FARSB FASN FASTKD3 FAU FBL FDPS FECH FEN1 FERMT2 FH FHL1 FIS1 FKBP1A FKBP1C FKBP3 FKBP4 FKBP8 FLNA FLOT2 FLYWCH2 FMC1-LUC7L2 FMR1 FNTA FRMD4B FSCN1 FTO FTSJ3 FUBP1 FUBP3 FUS FXR1 FXR2 G3BP1 G3BP2 G6PD GANAB GAP43 GAPDH GAPDHS GAR1 GART GATAD2A GATAD2B GCN1 GDI1 GDI2 GEMIN5 GET3 GFM1 GFPT2 GGH GID8 GIGYF2 GLB1 GLDC GLO1 GLOD4 GLRX5 GLUD1 GLYR1 GMPPA GMPS GNA12 GNAS GNB1 GNB2 GNB4 GNL2 GNL3 GNPDA1 GNPNAT1 GNS GOLGA2 GOT1 GOT2 GPI GPRIN1 GPS1 GPX1 GRHPR GRN GRPEL1 GRSF1 GRWD1 GSPT1 GSR GSTM2 GSTM3 GSTO1 GSTP1 GTF2F1 GTF2I GTF3C4 GTPBP1 GTPBP4 H1-0 H1-10 H1-2 H1-4 H1-6 H2AC21 H2AC25 H2AJ H2AX H2AZ2 H2BC11 H3-3B H3-7 H3C12 H3C13 H4C16 HACD3 HACL2 HADH HADHA HADHB HAUS2 HAX1 HBS1L HCCS HCFC1 HDAC1 HDAC2 HDDC2 HDGF HDGFL2 HDHD2 HDHD5 HDLBP HEATR1 HEXA HEXB HIBADH HINT1 HINT2 HK1 HMBS HMG20A HMGA1 HMGA2 HMGB1 HMGB2 HMGB3 HMGN1 HMGN2 HMGN5 HMOX1 HNRNPA0 HNRNPA1 HNRNPA2B1 HNRNPA3 HNRNPAB HNRNPC HNRNPD HNRNPDL HNRNPF HNRNPH1 HNRNPH2 HNRNPH3 HNRNPK HNRNPL HNRNPLL HNRNPM HNRNPR HNRNPU HNRNPUL1 HOOK1 HP1BP3 HPRT1 HSD17B10 HSD17B12 HSD17B4 HSDL2 HSP90AA1 HSP90AB1 HSP90B1 HSPA1A HSPA1B HSPA4 HSPA5 HSPA6 HSPA8 HSPA9 HSPBP1 HSPD1 HSPE1 HSPE1-MOB4 HSPH1 HTATSF1 HTRA2 HUWE1 HYOU1 IARS1 IARS2 IBTK IDH1 IDH2 IDH3A IDH3B IDH3G IGF2BP1 IGF2BP2 IGF2BP3 IK ILF3 ILKAP IMMT IMPA1 IMPDH2 INTS13 IPO4 IPO5 IPO7 IPO9 IRF2BP1 IRS4 ISOC1 ISOC2 IWS1 JPT1 JUN JUP KANSL2 KARS1 KAT7 KCMF1 KCTD12 KEAP1 KHDRBS1 KHSRP KIAA1614 KIF22 KIF2A KLC1 KPNA2 KPNA3 KPNA4 KPNA6 KPNB1 KRABD5 KRR1 KRT18 KRT8 KRT84 KTN1 L2HGDH LAMB1 LAMC1 LAMP2 LAMTOR1 LAP3 LARP1 LARP4 LARP7 LARS1 LAS1L LBR LDHA LDHAL6A LDHAL6B LDHB LETM1 LIG3 LIN28B LIN7A LIN7C LLPH LMAN1 LMNA LMNB1 LMNB2 LOC102724023 LOC102724159 LONP1 LRPPRC LRRC1 LRRC47 LRRC59 LRWD1 LSM2 LSM3 LSM4 LSM6 LSM7 LSM8 LTA4H LUC7L2 LUC7L3 LYAR LYPLA1 MACROD1 MACROH2A1 MACROH2A2 MAFF MAGED2 MAGOH MAGT1 MAK MAK16 MAP2K2 MAP4 MAPK3 MAPRE1 MARCKS MARCKSL1 MARS2 MAT2A MATR3 MAX MAZ MBD3 MBOAT7 MCCC2 MCM2 MCM3 MCM4 MCM5 MCM6 MCM7 MCM8 MCTS1 MDC1 MDH1 MDH2 ME2 MECOM MECP2 MED15 MEN1 METAP1 METAP2 METTL1 MFAP1 MGME1 MGST3 MICOS13 MICU1 MIF MIMS2 MINK1 MIX23 MLKL MMADHC MOGS MORF4L1 MOV10 MPC1 MPC2 MPDU1 MPG MPHOSPH8 MPST MRI1 MRM3 MRPL1 MRPL10 MRPL11 MRPL12 MRPL15 MRPL17 MRPL18 MRPL19 MRPL21 MRPL22 MRPL24 MRPL28 MRPL3 MRPL34 MRPL37 MRPL38 MRPL39 MRPL4 MRPL40 MRPL41 MRPL43 MRPL44 MRPL46 MRPL48 MRPL50 MRPL53 MRPL58 MRPL9 MRPS18B MRPS2 MRPS21 MRPS22 MRPS24 MRPS25 MRPS26 MRPS27 MRPS30 MRPS31 MRPS35 MRPS5 MRPS7 MRTFA MRTO4 MSH2 MSI1 MSN MT-ATP6 MT-ATP8 MT-CO2 MT-ND1 MTA1 MTA2 MTAP MTCH1 MTCH2 MTHFD1 MTHFD1L MTHFD2 MTPN MTREX MTX1 MTX2 MYBBP1A MYCBP MYDGF MYH10 MYH9 MYL12A MYL6 MYL6B NAA10 NAA15 NAA40 NAA50 NACA NAMPT NANS NAP1L1 NAP1L4 NAPA NAPB NARS1 NASP NAT10 NCAPD2 NCAPH NCBP1 NCBP3 NCLN NDEL1 NDRG1 NDUFA10 NDUFA11 NDUFA13 NDUFA2 NDUFA3 NDUFA5 NDUFA6 NDUFA7 NDUFA8 NDUFA9 NDUFAB1 NDUFAF4 NDUFB10 NDUFB9 NDUFS1 NDUFS2 NDUFS3 NDUFS5 NDUFS6 NDUFS7 NDUFS8 NDUFV1 NDUFV2 NEDD8 NEFM NELFB NELFCD NENF NETO2 NFS1 NFYB NGDN NHP2 NIFK NIP7 NIPSNAP1 NIPSNAP2 NKRF NME1 NME1-NME2 NME4 NMNAT1 NMT1 NMT2 NNT NOC2L NOC4L NOL10 NOL11 NOL6 NOL7 NOLC1 NOMO2 NONO NOP10 NOP16 NOP2 NOP56 NOP58 NPEPPS NPM1 NPM3 NRAS NRF1 NSDHL NSF NSFL1C NSUN2 NT5DC2 NTPCR NUBP2 NUCB2 NUCKS1 NUCLEOLIN NUDC NUDCD2 NUDT16L1 NUDT21 NUDT5 NUMA1 NUP155 NUP160 NUP205 NUP210 NUP214 NUP35 NUP54 NUP85 NUP93 NUP98 NUSAP1 NVL NXF1 OAT OGDH OGFOD1 OGFR OLA1 OPA1 OR4K3 ORC3 ORC5 OSTC OSTF1 OTUB1 OXCT1 P3H1 P4HB PA2G4 PABPC1 PABPC4 PABPN1 PACSIN3 PAFAH1B1 PAFAH1B2 PAFAH1B3 PAICS PAK1IP1 PARK7 PARP1 PATL1 PAWR PCBP1 PCBP2 PCBP3 PCK2 PCLO PCMT1 PCNA PCNP PCYOX1 PCYOX1L PDAP1 PDCD5 PDCD6 PDCD6IP PDHA1 PDHB PDHX PDIA3 PDIA4 PDIA6 PDLIM1 PDS5A PDS5B PDXK PEBP1 PEF1 PELP1 PEX14 PFAS PFDN2 PFDN6 PFN1 PFN2 PGAM5 PGD PGK1 PGLS PGM1 PGM3 PGRMC1 PGRMC2 PHB1 PHB2 PHF5A PHF6 PHGDH PHIP PIGS PIN1 PINX1 PITRM1 PKLR PKM PLAA PLCB3 PLEC PLEKHA3 PLG PLOD2 PLPBP PLRG1 PLS3 PMPCA PMPCB PNISR PNN PNP PNPT1 POFUT1 POGLUT3 POLB POLDIP3 POLR1C POLR2E POP1 POR POU5F1 PPA1 PPA2 PPAN-P2RY11 PPAT PPFIA1 PPIA PPIB PPIF PPIG PPIL1 PPIL3 PPIL4 PPM1G PPP1CA PPP1CB PPP1CC PPP1R7 PPP2CB PPP2R1A PPP2R1B PPP2R2D PPP4R2 PPP4R4 PPP6C PPWD1 PQBP1 PRAF2 PRC1 PRDX1 PRDX2 PRDX3 PRDX4 PRDX5 PRDX6 PREB PREP PRKAR2A PRKCSH PRKDC PRKRA PRMT1 PRMT5 PRP4K PRPF19 PRPF3 PRPF38A PRPF38B PRPF4 PRPF40A PRPF6 PRPF8 PRPS1 PRRT4 PRSS1 PSAP PSAT1 PSIP1 PSMA1 PSMA2 PSMA3 PSMA4 PSMA5 PSMA6 PSMA7 PSMA8 PSMB1 PSMB2 PSMB3 PSMB4 PSMB5 PSMB6 PSMB7 PSMC1 PSMC2 PSMC3 PSMC4 PSMC5 PSMC6 PSMD1 PSMD11 PSMD12 PSMD13 PSMD14 PSMD2 PSMD3 PSMD4 PSMD7 PSMD8 PSMD9 PSME1 PSME2 PSME3 PSPC1 PSPH PTBP1 PTBP3 PTCD2 PTCD3 PTER PTGES2 PTGES3 PTMA PTMS PTPMT1 PUF60 PUM3 PUS1 PUS7 PYCR1 PYCR2 PYGL PYM1 QDPR QKI QSOX2 RAB10 RAB11A RAB13 RAB15 RAB1A RAB1B RAB21 RAB5A RAB5C RAB7A RABL6 RAC1 RAC2 RAC3 RACGAP1 RACK1 RAD21 RAD23B RAD50 RAE1 RALA RALY RALYL RAN RANBP1 RANBP2 RANGAP1 RAP1B RARS1 RAVER1 RBBP4 RBBP7 RBM10 RBM12 RBM12B RBM14 RBM14-RBM4 RBM15 RBM17 RBM22 RBM25 RBM26 RBM3 RBM39 RBM4 RBM8A RBMX RCC1 RCC2 RCN1 RCN2 RDH13 RDH14 RECQL REEP6 REXO4 RFC3 RFC5 RGPD2 RGS20 RHOA RHOT2 RIOX2 RMDN3 RNASEH1 RNASEH2A RNASEH2B RNF10 RNF123 RNF169 RNF2 RNGTT RNH1 RNMT RNPEP RNPS1 RO60 RPA1 RPA2 RPA3 RPE RPIA RPL10 RPL10A RPL11 RPL12 RPL13 RPL13A RPL14 RPL15 RPL17-C18orf32 RPL18 RPL18A RPL21 RPL22 RPL23 RPL23A RPL24 RPL26 RPL27 RPL27A RPL29 RPL3 RPL30 RPL31 RPL32 RPL34 RPL35 RPL35A RPL36 RPL37A RPL38 RPL39 RPL4 RPL5 RPL6 RPL7 RPL7A RPL7L1 RPL8 RPLP0 RPLP1 RPLP2 RPN1 RPN2 RPP40 RPRD1A RPRD1B RPS10 RPS11 RPS12 RPS13 RPS14 RPS15 RPS15A RPS16 RPS17 RPS18 RPS19 RPS2 RPS20 RPS21 RPS23 RPS24 RPS25 RPS26 RPS28 RPS29 RPS3 RPS3A RPS4X RPS5 RPS6 RPS7 RPS8 RPS9 RPSA RRAGC RRP1 RRP12 RRP1B RRP9 RRS1 RSF1 RSL1D1 RTCA RTCB RTN3 RTRAF RUVBL1 RUVBL2 S100A10 S100A11 S100A13 S100P SACM1L SAE1 SAFB SAFB2 SAP18 SAR1A SARNP SART1 SBDS SCAF8 SCCPDH SCFD1 SCML2 SCO1 SCP2 SDHA SDHB SDHC SDR39U1 SEC11A SEC13 SEC16A SEC22B SEC23A SEC23B SEC23IP SEC24B SEC31A SEC61A1 SEC61A2 SEC61B SEC63 SEH1L SEL1L SENP3 SEPTIN7 SEPTIN8 SERBP1 SERPINH1 SET SF1 SF3A1 SF3A2 SF3A3 SF3B1 SF3B2 SF3B3 SF3B4 SF3B5 SF3B6 SFPQ SFXN1 SFXN3 SGTA SH3BGRL SH3GLB1 SHMT1 SHMT2 SIX4 SKIC8 SKP1 SLC12A2 SLC16A1 SLC25A1 SLC25A10 SLC25A11 SLC25A12 SLC25A13 SLC25A24 SLC25A3 SLC25A4 SLC25A5 SLC25A6 SLC29A1 SLC2A8 SLC3A2 SLC4A7 SLC7A1 SLC7A5 SLC7A6 SLIRP SLTM SMAP1 SMARCA4 SMARCA5 SMARCC1 SMARCC2 SMARCE1 SMC1A SMC2 SMC3 SMC4 SMU1 SNAP29 SND1 SNRNP200 SNRNP40 SNRNP70 SNRPA SNRPA1 SNRPB2 SNRPC SNRPD1 SNRPD2 SNRPD3 SNRPE SNRPF SNRPN SNU13 SNW1 SNX12 SNX3 SNX4 SOD1 SP100 SPART SPCS2 SPINDOC SPR SPTAN1 SPTBN1 SPTLC1 SRCAP SRI SRM SRP14 SRP68 SRP72 SRPK1 SRPRA SRPRB SRRM1 SRRM2 SRRT SRSF1 SRSF10 SRSF11 SRSF12 SRSF2 SRSF3 SRSF4 SRSF5 SRSF6 SRSF7 SRSF9 SSB SSR1 SSR4 SSRP1 ST13 ST20-MTHFS STAG1 STAG2 STAU1 STIM1 STIP1 STMN1 STMN2 STOML2 STON2 STRAP STRN STUB1 STX18 STX4 STXBP3 SUB1 SUCLG1 SUMF2 SUMO1 SUMO3 SUN2 SUPT16H SUPT5H SUPV3L1 SURF4 SYAP1 SYMPK SYNCRIP SYNJ2BP-COX16 TAF15 TAGLN2 TALDO1 TARDBP TARS1 TARS2 TBCA TBCB TBCE TBL3 TCEA1 TCF25 TCOF1 TCP1 TECR TERF2 TERF2IP TES TEX10 TFAM TFCP2 TFG TFRC THEM6 THOC3 THOP1 THRAP3 THYN1 TIA1 TIAL1 TIGAR TIMCC TIMM10 TIMM13 TIMM23 TIMM44 TIMM50 TIMM8A TIMM9 TJP1 TKFC TKT TLN1 TMA16 TMED1 TMED10 TMED4 TMED9 TMEM109 TMEM126A TMEM205 TMEM33 TMEM41A TMPO TMSB10 TMX1 TNPO2 TNPO3 TOMM22 TOMM34 TOMM40 TOMM5 TOMM6 TOMM7 TOMM70 TOP1 TOP2A TOP2B TOPAZ1 TOR1AIP1 TP53 TPBG TPD52 TPD52L2 TPI1 TPM3 TPP1 TPR TPRKB TPT1 TRA2A TRA2B TRAP1 TRIM27 TRIM28 TRIM33 TRIM4 TRIP6 TRMT10C TRMT6 TSFM TSLIG3B TSN TSNAX TSPO TUBA1B TUBA4B TUBA8 TUBB TUBB4A TUBB4B TUBB6 TUBB8 TUBG1 TUFM TUT4 TXN TXNDC17 TXNDC5 TXNRD1 U2AF1 U2AF2 U2SURP UAP1 UBA1 UBA2 UBC UBE2I UBE2M UBE2N UBE2O UBE2T UBE2V1 UBLCP1 UBP1 UBQLN1 UBQLN2 UBQLN4 UBR3 UBTF UBXN6 UCHL1 UCHL3 UCHL5 UFL1 UFM1 UGGT1 UHRF1 UMPS UNC45A UPF1 UPF3B UQCC2 UQCR11 UQCRB UQCRC1 UQCRC2 UQCRFS1 UQCRH UQCRQ URI1 USO1 USP14 USP39 USP5 USP7 UTP11 UTP14C UTP4 VAPB VARS1 VAT1 VBP1 VCL VCP VDAC1 VDAC2 VDAC3 VIM VIRMA VKORC1 VN1R5 VPS26A VPS29 VRK1 VTA1 VWCE WARS1 WARS2 WBP11 WDFY3 WDHD1 WDR12 WDR18 WDR3 WDR33 WDR36 WDR43 WDR5 WDR75 WIZ WTAP XPNPEP1 XPNPEP3 XPO1 XPO7 XRCC1 XRCC5 XRCC6 XRN2 YARS1 YBX1 YBX3 YWHAB YWHAE YWHAG YWHAH YWHAQ YWHAZ ZBTB14 ZC3H11A ZC3H13 ZC3H14 ZC3H15 ZC3H4 ZC3HAV1 ZC3HC1 ZFR ZMPSTE24 ZNF148 ZNF280C ZNF326 ZNF346 ZNF451 ZNF512 ZNF687 ZNF787 ZNF90 ZRANB2 ZW10 ZYX
Column: oncotarget-10-5632-s009.xlsx-IL6_Lamp2B-R4-Unnamed_8

Genes (1764): AAAS AARS1 AARS2 AASS AATF ABCB10 ABCB7 ABCD3 ABCE1 ABCF1 ABCF2 ABHD10 ABHD14B ACAA1 ACAA2 ACAD9 ACADM ACADVL ACAP2 ACAT1 ACAT2 ACBD3 ACIN1 ACLY ACO2 ACOT1 ACOT2 ACOT7 ACSL3 ACSL4 ACTA1 ACTA2 ACTB ACTL6A ACTN3 ACTN4 ACTR1A ACTR2 ACTR3 ACTRT1 ADAR ADNP AFDN AFG3L2 AGK AGPAT1 AGPS AHCTF1 AHCY AHNAK AHSA1 AIFM1 AIMP1 AIP AK1 AK2 AK4 AK6 AKAP1 AKAP12 AKR1A1 AKR1B1 AKR7A2 ALB ALDH16A1 ALDH18A1 ALDH1B1 ALDH2 ALDH5A1 ALDH7A1 ALDH9A1 ALDOA ALDOC ALKBH5 ALYREF ANGEL2 ANP32A ANP32B ANP32E ANXA11 ANXA2 ANXA4 ANXA5 ANXA6 AP1B1 AP2B1 AP3D1 APEX1 API5 APMAP APOE APP APRT ARCN1 ARF3 ARHGDIA ARL1 ARL6IP1 ARL6IP5 ARL8B ARPC1A ARPC2 ARPC4-TTLL3 ARPC5 ARPC5L ART3 ASNS ATAD1 ATAD3A ATAD3B ATAD3C ATF3 ATIC ATP1A1 ATP1A3 ATP1B3 ATP2A1 ATP2A2 ATP2B1 ATP2B4 ATP4A ATP5F1A ATP5F1B ATP5F1C ATP5F1D ATP5F1E ATP5IF1 ATP5ME ATP5MF ATP5MG ATP5PB ATP5PD ATP5PF ATP5PO ATP6AP2 ATP6V0A1 ATRX ATXN2L BAG2 BAG6 BANF1 BASP1 BAZ1A BAZ1B BCAP31 BCAS2 BCCIP BCKDHB BCL2L13 BCLAF1 BCS1L BLMH BOLA2 BPIFA3 BPNT1 BPNT2 BRD2 BRD3 BRD4 BRI3BP BRIX1 BSG BTF3 BTF3L4 BUB3 BUD31 BYSL BZW1 C11orf98 C12orf57 C19orf53 C1QBP C1orf35 C5 CA2 CACYBP CAD CALM3 CALR CALU CAMK2G CAND1 CAND2 CANX CAP1 CAPRIN1 CAPZA1 CAPZA2 CAPZB CARM1 CARS1 CASC3 CBR1 CBR3 CBS CBX1 CBX3 CBX5 CCAR2 CCDC124 CCDC47 CCDC51 CCDC86 CCNK CCT2 CCT3 CCT4 CCT5 CCT6A CCT7 CCT8 CD81 CD9 CD99 CDC123 CDC37 CDC42 CDC50B CDC5L CDC73 CDCA5 CDH2 CDK1 CDK2AP1 CDKN2A CEBPZ CELF1 CENPK CENPV CEP192 CETN2 CFAP20 CFL1 CGGBP1 CHAF1B CHCHD3 CHD4 CHMP4B CHP1 CHTOP CHUK CIRBP CISD1 CKAP4 CKAP5 CKB CKMT1B CLASP1 CLASP2 CLIC1 CLINT1 CLK3 CLPP CLTC CMAS CMC4 CMPK1 CNBP CNP CNPY2 COA3 COPA COPB1 COPB2 COPG1 COPG2 COPS2 COPS3 COPS4 COPS6 COPS7B COPZ1 COQ8A CORO1C COTL1 COX15 COX17 COX4I1 COX5A COX5B COX6B1 COX6C COX7A2 COX7C COXFA4 CPNE1 CPNE3 CPOX CPS1 CPSF2 CPSF6 CPSF7 CPT2 CPVL CRABP2 CS CSE1L CSNK2A1 CSNK2A2 CSRP2 CSTF2 CTBP1 CTCF CTH CTNNA1 CTNNB1 CTNNBL1 CTNND1 CTPS1 CTSD CUL4A CUL4B CUTA CUX1 CWF19L1 CXADR CXXC1 CYB5A CYB5B CYB5R3 CYC1 CYCS CYFIP2 DAD1 DARS1 DARS2 DAZAP1 DCAKD DCTN1 DCTN2 DCTPP1 DCXR DDB1 DDOST DDRGK1 DDT DDX1 DDX17 DDX18 DDX21 DDX23 DDX24 DDX27 DDX39A DDX3X DDX46 DDX47 DDX5 DDX50 DDX52 DDX54 DEK DENR DERL1 DES DHCR7 DHFR DHRS7 DHRS7B DHX15 DHX16 DHX30 DHX36 DHX8 DHX9 DIS3 DKC1 DLAT DLD DLK1 DNAJA2 DNAJA3 DNAJC10 DNAJC17 DNAJC19 DNAJC5 DNAJC8 DNAJC9 DNM1L DNTTIP2 DOLPP1 DPM1 DPM3 DPY30 DR1 DRAP1 DRG1 DRG2 DSTN DTD1 DUT DYNC1H1 DYNC1LI1 DYNLL1 DYNLRB1 DYNLRB2 DYNLT1 EBNA1BP2 ECH1 ECHS1 ECI1 ECI2 ECPAS ECSIT EDC4 EEF1A1 EEF1A2 EEF1B2 EEF1D EEF1G EEF2 EEFSEC EFTUD2 EIF1AX EIF2A EIF2AK2 EIF2B1 EIF2S1 EIF2S2 EIF2S3 EIF3A EIF3B EIF3C EIF3D EIF3E EIF3F EIF3H EIF3I EIF3K EIF3L EIF4A1 EIF4A2 EIF4A3 EIF4B EIF4E EIF4G1 EIF4G3 EIF5 EIF5A EIF5B EIF6 ELAVL1 ELAVL2 EMC1 EMC2 EMD EMG1 ENAH ENO1 ENO2 ENO3 ENSA ENY2 EPHX1 EPPK1 EPRS1 ERGIC3 ERLIN1 ERLIN2 ERP29 ERP44 ESD ESF1 ESYT1 ETF1 ETFA ETFB ETFDH ETV2 EWSR1 EXOSC1 EXOSC10 EXOSC2 EXOSC4 EXOSC8 EYA3 EZR F8A3 FAF2 FAM162A FAM50A FANCI FARSA FARSB FASN FAU FBL FDPS FEN1 FERMT2 FHL1 FIS1 FKBP1A FKBP3 FKBP4 FKBP8 FLAD1 FLNA FLOT1 FLOT2 FLYWCH2 FMC1-LUC7L2 FMR1 FNTA FSCN1 FTO FTSJ3 FUBP1 FUBP3 FUS FXR1 FYTTD1 G3BP1 G3BP2 GANAB GAP43 GAPDH GAR1 GART GATAD2B GBA1 GCFC2 GCN1 GDI1 GDI2 GEMIN5 GET3 GFM1 GFPT1 GFPT2 GGH GID8 GK GLG1 GLO1 GLOD4 GLT8D1 GLUD1 GLYR1 GMPPA GMPS GNA12 GNAI3 GNAS GNB1 GNB2 GNL2 GNL3 GOLGA2 GOT1 GOT2 GPI GPR176 GPRIN1 GPS1 GPX1 GRHPR GRN GRPEL1 GRWD1 GSPT1 GSR GSTM3 GSTO1 GSTP1 GTF2F1 GTF2F2 GTF2I GTF3C1 GTF3C4 GTPBP1 GTPBP4 GUCY1A2 GYS1 H1-0 H1-10 H1-2 H1-4 H1-6 H2AC21 H2AC25 H2AJ H2AX H2AZ2 H2BC11 H3-3B H3-7 H3C12 H3C13 H4C16 HACD3 HACL2 HADH HADHA HADHB HAX1 HCCS HCFC1 HDAC1 HDAC2 HDDC2 HDGF HDGFL2 HDHD5 HDLBP HEATR1 HEXB HIBADH HINT1 HINT2 HK1 HLA-C HM13 HMBS HMGA1 HMGA2 HMGB1 HMGB2 HMGB3 HMGN1 HMGN2 HMGN5 HMOX1 HMOX2 HNRNPA0 HNRNPA1 HNRNPA2B1 HNRNPA3 HNRNPAB HNRNPC HNRNPD HNRNPDL HNRNPF HNRNPH1 HNRNPH2 HNRNPH3 HNRNPK HNRNPL HNRNPLL HNRNPM HNRNPR HNRNPU HNRNPUL1 HP1BP3 HPRT1 HSD17B10 HSD17B12 HSD17B4 HSP90AA1 HSP90AB1 HSP90B1 HSPA1A HSPA1B HSPA4 HSPA5 HSPA6 HSPA8 HSPA9 HSPD1 HSPE1 HSPE1-MOB4 HSPG2 HSPH1 HTATSF1 HUWE1 HYOU1 IARS1 IARS2 IBTK IDH2 IDH3A IDH3B IDH3G IFIT5 IGF2BP1 IGF2BP2 IGF2BP3 IGSF9B IK ILF3 IMMT IMP3 IMPDH2 INO80B IPO4 IPO5 IPO7 IPO9 IQGAP1 ISOC2 IWS1 JPT1 JUN JUP KANK1 KARS1 KAT7 KCMF1 KCTD12 KHDRBS1 KHSRP KIAA1614 KIF2A KPNA1 KPNA2 KPNA4 KPNA6 KPNB1 KRABD5 KRT1 KRT18 KRT8 KRT84 KTN1 LAMB1 LAMC1 LAMP1 LAMP2 LAMTOR1 LAMTOR2 LAP3 LARP1 LARP4 LARP4B LARP7 LARS1 LBR LDHA LDHAL6A LDHAL6B LDHB LENG8 LETM1 LIG3 LIMK2 LIN28B LIN7A LIN7C LMAN1 LMNA LMNB1 LMNB2 LNPEP LOC102724023 LOC102724159 LONP1 LRPPRC LRRC40 LRRC47 LRRC59 LSM2 LSM3 LSM4 LSM7 LUC7L2 LUC7L3 LYAR LYPLA1 M6PR MACROH2A1 MACROH2A2 MAGED2 MAGOH MAK MAK16 MAP2K2 MAP4 MAPK3 MAPRE1 MARCKS MARCKSL1 MATR3 MAX MAZ MBD3 MCCC2 MCM2 MCM3 MCM4 MCM5 MCM6 MCM7 MCTS1 MDC1 MDH1 MDH2 ME2 MECP2 MED1 MED15 MEN1 METAP1 METTL1 MFAP1 MGME1 MICOS13 MIF MIMS2 MIX23 MKI67 MOGS MORF4L1 MORF4L2 MOV10 MPC1 MPC2 MPI MRGBP MRI1 MRM3 MRPL1 MRPL10 MRPL11 MRPL12 MRPL15 MRPL17 MRPL19 MRPL21 MRPL22 MRPL23 MRPL24 MRPL28 MRPL33 MRPL34 MRPL37 MRPL39 MRPL4 MRPL40 MRPL44 MRPL45 MRPL46 MRPL48 MRPL50 MRPL53 MRPL58 MRPS12 MRPS14 MRPS15 MRPS16 MRPS18B MRPS21 MRPS22 MRPS26 MRPS27 MRPS30 MRPS31 MRPS34 MRPS5 MRPS7 MRTO4 MSH2 MSH6 MSL3 MSN MT-ATP6 MT-ATP8 MT-CO2 MT-ND1 MTA1 MTA2 MTAP MTCH1 MTCH2 MTDH MTERF4 MTHFD1 MTHFD1L MTHFD2 MTPN MTREX MTX1 MXD3 MYBBP1A MYCBP MYDGF MYH10 MYH3 MYH9 MYL6 MYL6B MYO1C MYO6 NAA10 NAA15 NAA50 NACA NAMPT NANS NAP1L1 NAP1L4 NAPA NAPB NASP NAT10 NCAPD2 NCAPG NCAPH NCBP2 NCBP3 NCLN NDC1 NDEL1 NDRG1 NDUFA10 NDUFA11 NDUFA12 NDUFA13 NDUFA2 NDUFA3 NDUFA5 NDUFA6 NDUFA7 NDUFA8 NDUFA9 NDUFAB1 NDUFAF4 NDUFB10 NDUFB9 NDUFS1 NDUFS2 NDUFS3 NDUFS6 NDUFS7 NDUFS8 NDUFV1 NDUFV2 NECAP1 NEDD8 NEFM NEK10 NELFCD NENF NGDN NIF3L1 NIFK NIN NIPSNAP1 NIPSNAP2 NME1 NME1-NME2 NME4 NMT1 NMT2 NNT NOC2L NOC3L NOC4L NOL11 NOL6 NOLC1 NOM1 NOMO2 NONO NOP10 NOP2 NOP56 NOP58 NPEPPS NPM1 NPM3 NRAS NRBP1 NRROS NSDHL NSF NSFL1C NSUN2 NSUN5 NT5C NTMT1 NTPCR NUCB2 NUCKS1 NUCLEOLIN NUDC NUDCD2 NUDT21 NUDT5 NUMA1 NUP155 NUP160 NUP205 NUP210 NUP35 NUP50 NUP93 NUP98 NUTF2 OAT OCIAD1 OGDH OGFR OLA1 OPA1 OR4K3 ORC2 ORC5 OSTC OSTF1 OTUB1 OXCT1 P3H1 P4HB PA2G4 PABPC1 PABPC4 PABPN1 PAF1 PAFAH1B2 PAICS PAK1IP1 PALS1 PAPSS1 PARK7 PARP1 PARP16 PARP2 PATL1 PCBP1 PCBP2 PCK2 PCLO PCMT1 PCNA PCNP PCYOX1L PDAP1 PDCD11 PDCD5 PDCD6 PDCD6IP PDE12 PDF PDHA1 PDHB PDHX PDIA3 PDIA4 PDIA6 PDLIM1 PDS5A PDS5B PDXK PDXP PEBP1 PELP1 PES1 PEX14 PFAS PFDN2 PFN1 PGAM5 PGD PGK1 PGM1 PGM3 PGRMC2 PHB1 PHB2 PHF14 PHF3 PHF5A PHF6 PHGDH PI4KA PIGO PIGS PIGU PIN4 PITRM1 PKM PLCB3 PLEC PLG PLIN3 PLPBP PLRG1 PLS3 PMPCA PMPCB PNN PNP PNPT1 PODXL POGLUT3 POLDIP3 POLR1C POLR2A POP1 POR POU5F1 POU6F2 PPA1 PPAN-P2RY11 PPIA PPIB PPIF PPIG PPIL1 PPIL3 PPIL4 PPM1G PPME1 PPP1CA PPP1CB PPP1CC PPP1R7 PPP1R8 PPP2CB PPP2R1A PPP2R1B PPP2R2D PPP4R4 PPWD1 PRAF2 PRDX1 PRDX2 PRDX3 PRDX4 PRDX5 PRDX6 PREB PREP PRKAG1 PRKAR2A PRKCSH PRKDC PRKRA PRMT1 PRMT5 PRP4K PRPF19 PRPF3 PRPF31 PRPF38A PRPF38B PRPF40A PRPF6 PRPF8 PRPS1 PRPS1L1 PRPSAP1 PRRT4 PRSS1 PRXL2A PSAP PSAT1 PSIP1 PSMA1 PSMA2 PSMA3 PSMA4 PSMA5 PSMA6 PSMA7 PSMA8 PSMB1 PSMB2 PSMB4 PSMB5 PSMB6 PSMC1 PSMC2 PSMC3 PSMC4 PSMC5 PSMC6 PSMD1 PSMD10 PSMD11 PSMD12 PSMD13 PSMD14 PSMD2 PSMD3 PSMD4 PSMD6 PSMD8 PSME2 PSME3 PSPC1 PSPH PTBP1 PTBP2 PTBP3 PTCD2 PTGES2 PTGES3 PTMA PTPMT1 PTPN11 PUF60 PUM1 PUS1 PYCR1 PYCR2 PYGL PYM1 QSOX2 RAB10 RAB11A RAB13 RAB15 RAB1A RAB1B RAB21 RAB2A RAB35 RAB5A RAB5C RAB6B RAB7A RAB9A RABL6 RACK1 RAD21 RAD23B RAE1 RALA RALY RALYL RAN RANBP1 RANBP2 RANBP6 RANGAP1 RAP1B RAP2C RARS1 RAVER1 RBBP4 RBBP7 RBM12B RBM14 RBM15 RBM17 RBM22 RBM25 RBM26 RBM27 RBM28 RBM3 RBM34 RBM39 RBM4 RBM8A RBMX RBMXL1 RBSN RCC1 RCC2 RCN1 RDH11 RDH14 RECQL REEP6 REXO4 RFC1 RFC2 RFC3 RFC4 RFC5 RFTN1 RFX5 RGPD2 RGS6 RGS8 RHBDD2 RHOA RHOT2 RNF169 RNF2 RNGTT RNH1 RNPEP RNPS1 RO60 RPA1 RPA2 RPA3 RPAP1 RPF2 RPL10 RPL10A RPL11 RPL12 RPL13 RPL13A RPL14 RPL15 RPL17-C18orf32 RPL18 RPL18A RPL19 RPL21 RPL22 RPL23 RPL23A RPL24 RPL26 RPL27 RPL27A RPL28 RPL29 RPL3 RPL30 RPL31 RPL32 RPL34 RPL35 RPL35A RPL36 RPL37A RPL38 RPL39 RPL4 RPL5 RPL6 RPL7 RPL7A RPL7L1 RPL8 RPLP0 RPLP1 RPLP2 RPN1 RPN2 RPRD1A RPRD1B RPS10 RPS11 RPS12 RPS13 RPS14 RPS15 RPS15A RPS16 RPS17 RPS18 RPS19 RPS2 RPS20 RPS21 RPS23 RPS24 RPS25 RPS26 RPS27 RPS27A RPS28 RPS29 RPS3 RPS3A RPS4X RPS5 RPS6 RPS7 RPS8 RPS9 RPSA RRAGC RREB1 RRP1 RRP12 RRP1B RRP7A RRP9 RRS1 RSF1 RSL1D1 RSU1 RTCA RTCB RTN3 RTN4 RTRAF RUVBL1 RUVBL2 S100A10 S100A11 SACM1L SAE1 SAFB SAMM50 SAR1A SARNP SART1 SART3 SCCPDH SCFD1 SCML2 SCO1 SCP2 SDHA SDHB SDHC SDR39U1 SEC11A SEC16A SEC22B SEC23B SEC24B SEC61A1 SEC61B SEC63 SEPTIN7 SEPTIN8 SERBP1 SERPINH1 SET SF1 SF3A1 SF3A2 SF3A3 SF3B1 SF3B2 SF3B3 SF3B5 SF3B6 SFPQ SFXN1 SFXN3 SGTA SHMT2 SIN3A SKIC8 SLC16A1 SLC1A5 SLC25A1 SLC25A10 SLC25A11 SLC25A13 SLC25A15 SLC25A24 SLC25A3 SLC25A4 SLC25A5 SLC25A6 SLC29A1 SLC3A2 SLC4A7 SLC7A1 SLC7A2 SLC7A5 SLC7A6 SLIRP SMARCA5 SMARCC1 SMARCC2 SMARCE1 SMC1A SMC2 SMC3 SMC6 SMN2 SMU1 SND1 SNRNP200 SNRNP40 SNRNP70 SNRPA SNRPA1 SNRPB2 SNRPC SNRPD1 SNRPD2 SNRPD3 SNRPE SNRPG SNRPN SNU13 SNW1 SNX2 SNX3 SOD1 SP3 SPCS1 SPCS2 SPOUT1 SPR SPTAN1 SPTBN1 SPTLC1 SRBD1 SRI SRM SRP14 SRP54 SRP68 SRP72 SRPRA SRPRB SRRM1 SRRM2 SRRT SRSF1 SRSF10 SRSF11 SRSF2 SRSF3 SRSF4 SRSF5 SRSF6 SRSF7 SRSF9 SSB SSBP1 SSR1 SSR4 SSRP1 ST13 STAG1 STAG2 STIP1 STK10 STK26 STMN1 STMN2 STOML2 STON2 STRAP STT3A STUB1 STX12 STX18 STX5 STXBP2 STXBP3 SUB1 SUCLA2 SUCLG1 SUCLG2 SUMF2 SUMO1 SUMO3 SUPT16H SUPV3L1 SURF4 SURF6 SYAP1 SYMPK SYNCRIP SYNJ2BP-COX16 TAGLN2 TALDO1 TARDBP TARS1 TARS2 TBCA TBCB TBCE TBL2 TBL3 TBP TCEA1 TCERG1 TCOF1 TCP1 TECR TERF2 TERF2IP TEX10 TFAM TFCP2 TFRC THOC2 THRAP3 THYN1 TIA1 TIMCC TIMM10 TIMM13 TIMM44 TIMM50 TIMM8A TIMM8B TIMM9 TKT TLN1 TMCO1 TMED10 TMED4 TMED5 TMED7-TICAM2 TMED9 TMEM109 TMEM126A TMEM205 TMEM209 TMEM214 TMEM263 TMEM33 TMEM43 TMPO TMSB10 TMX1 TNPO2 TNPO3 TOM1 TOMM22 TOMM34 TOMM40 TOMM5 TOMM6 TOMM7 TOMM70 TOP1 TOP2A TOP2B TOR1AIP1 TP53 TPBG TPD52 TPD52L2 TPI1 TPM3 TPR TPT1 TRA2A TRA2B TRAM1 TRAP1 TRAPPC3 TRIM28 TRIM4 TRIP13 TRIP6 TRMT6 TRUB1 TSLIG3A TSLIG3B TSN TSNAX TSPO TUBA1B TUBA4B TUBA8 TUBB TUBB4A TUBB4B TUBB6 TUBB8 TUBG1 TUFM TXLNG TXN TXNDC5 TXNRD1 U2AF1 U2AF2 U2SURP UAP1 UBA1 UBA2 UBA52 UBAP2 UBAP2L UBC UBE2D2 UBE2I UBE2M UBE2N UBE2O UBP1 UBQLN2 UBQLN4 UBTF UCHL1 UCHL5 UFC1 UFL1 UFM1 UGGT1 UHRF1 ULK3 UMPS UNC45A UPF1 UQCC2 UQCR10 UQCR11 UQCRC1 UQCRC2 UQCRFS1 UQCRH UQCRQ USO1 USP39 USP5 USP7 UTP15 UTP18 UTP4 VAPA VAPB VARS1 VAT1 VBP1 VCL VCP VDAC1 VDAC2 VDAC3 VIM VIRMA VKORC1 VKORC1L1 VN1R5 VPS29 VPS35 VRK1 WARS1 WARS2 WBP11 WDFY3 WDR3 WDR36 WDR43 WDR5 WDR74 WDR75 WDR77 WLS WTAP XPC XPNPEP1 XPNPEP3 XPO1 XPO7 XRCC1 XRCC5 XRCC6 XRN2 YARS1 YBX1 YBX3 YWHAB YWHAE YWHAG YWHAH YWHAQ YWHAZ ZC3H11A ZC3H13 ZC3H14 ZC3H18 ZC3H4 ZC3HAV1 ZMPSTE24 ZMYND8 ZNF143 ZNF148 ZNF280C ZNF326 ZNF346 ZNF407 ZNF451 ZNF512 ZNF746 ZNF787 ZNF90 ZRANB2 ZW10 ZYX
Column: oncotarget-10-5632-s006.xlsx-IL6_Lamp2B-R1-Unnamed_8

Paper: PMC6771461 (part 6 of 6)
